Paper: PMC11042960 (part 2 of 3)
Gene lists read by software from the paper's tables and supplementary files (Rummagene). Names were converted to human gene symbols, whatever the organism studied; row order is not kept.

Column: aging-16-205711-s002.pdf-203-PTS
Genes (51): PTX3, PVALB, PVR, PXN, QDPR, QPCT, RAB6A, RABEPK, RABGAP1L, RAD23B, RARRES1, RARRES2, RASSF2, RBKS, RBP2, RBP5, RCOR1, REG1A, REG1B, REG3A, REG4, RELT, REN, RET, RETN, RGMA, RGMB, RGS8, RHOC, RILP, RNASE3, RNASET2, ROBO1, ROBO2, ROR1, RP2, RRM2, RRM2B, RSPO1, RSPO3, RTBDN, RTN4R, RWDD1, S100A11, S100A12, S100A16, S100A4, S100P, SAMD9L, SCAMP3, SCARA5

Column: aging-16-205711-s002.pdf-204-SCARB1
Genes (51): SCARB2, SCARF1, SCARF2, SCG2, SCG3, SCGB1A1, SCGB3A2, SCGN, SCLY, SCP2, SCRN1, SDC1, SDC4, SELE, SELP, SELPLG, SEMA3F, SEMA4C, SEMA4D, SEMA7A, SEPTIN9, SERPINA11, SERPINA12, SERPINA9, SERPINB1, SERPINB6, SERPINB8, SERPINB9, SERPINE1, SESTD1, SETMAR, SEZ6L, SEZ6L2, SF3B4, SFRP1, SFTPA1, SFTPA2, SFTPD, SH2B3, SH2D1A, SHMT1, SIAE, SIGLEC1, SIGLEC10, SIGLEC5, SIGLEC6, SIGLEC7, SIGLEC9, SIRPA, SIRPB1, SIRT2

Column: aging-16-205711-s002.pdf-205-SIT1
Genes (51): SKAP1, SKAP2, SLAMF1, SLAMF6, SLAMF7, SLAMF8, SLC16A1, SLC27A4, SLC39A14, SLC39A5, SLIT2, SLITRK2, SLITRK6, SMAD1, SMAD5, SMOC1, SMOC2, SMPD1, SMPDL3A, SNAP23, SNAP29, SNCG, SNX9, SOD1, SOD2, SORCS2, SORD, SORT1, SOST, SPARC, SPARCL1, SPINK1, SPINK4, SPINK5, SPINK6, SPINT1, SPINT2, SPOCK1, SPON1, SPON2, SPP1, SPRY2, SRC, SRP14, SRPK2, SSC4D, SSC5D, ST3GAL1, ST6GAL1, STAMBP, STAT5B

Column: aging-16-205711-s002.pdf-206-STC1
Genes (51): CRIPTO, STC2, STIP1, STK11, STK24, STK4, STX16, STX4, STX6, STX8, SUGT1, SULT1A1, SULT2A1, SUMF2, SUSD1, SUSD2, TACC3, TACSTD2, TAFA5, TARBP2, TBC1D17, TBC1D23, TBC1D5, TBCB, TBCC, TBL1X, TCL1A, TCN2, TDRKH, TEK, TFF1, TFF2, TFF3, TFPI, TFPI2, TFRC, TGFA, TGFB1, TGFBI, TGFBR2, TGFBR3, TGM2, THBD, THBS2, THBS4, THOP1, THPO, THY1, TIA1, TIE1, TIGAR

Column: aging-16-205711-s002.pdf-207-TIMD4
Genes (51): TIMP1, TIMP3, TIMP4, TINAGL1, TJAP1, TLR3, TMPRSS15, TMPRSS5, TMSB10, TNC, TNF, TNFAIP8, TNFRSF10A, TNFRSF10B, TNFRSF10C, TNFRSF11A, TNFRSF11B, TNFRSF12A, TNFRSF13B, TNFRSF13C, TNFRSF14, TNFRSF19, TNFRSF1A, TNFRSF1B, TNFRSF21, TNFRSF4, TNFRSF6B, TNFRSF8, TNFRSF9, TNFSF10, TNFSF11, TNFSF12, TNFSF13, TNFSF13B, TNFSF14, TNR, TNXB, TP53, TP53INP1, TPMT, TPP1, TPPP3, TPSAB1, TRAF2, TREM2, TREML2, TRIAP1, TRIM21, TRIM5, TSHB, TSPAN1

Column: aging-16-205711-s002.pdf-208-TST
Genes (51): TXLNA, TXNDC15, TXNDC5, TXNRD1, TYMP, TYRO3, UBAC1, ULBP2, UMOD, USO1, USP8, UXS1, VAMP5, VASH1, VASN, VAT1, VCAM1, VCAN, VEGFA, VEGFC, VEGFD, VMO1, VNN2, VPS37A, VPS53, VSIG4, VSIR, VSTM1, VSTM2L, VTA1, VTCN1, VWA1, VWC2, VWF, WARS1, WAS, WASF1, WASF3, WFDC12, WFDC2, WFIKKN1, WFIKKN2, WIF1, WNT9A, WWP2, XCL1, XG, XPNPEP2, XRCC4, YES1, YTHDF3

Column: aging-16-205711-s002.pdf-209-Protein
Genes (59): AARSD1, ABHD14B, ABL1, ACAA1, ACAN, ACE2, ACOX1, ACP5, ACP6, ACTA2, ACVRL1, ACY1, ADA, ADA2, ADAM15, ADAM22, ADAM23, ADAM8, ADAMTS13, ADAMTS15, ADAMTS16, ADAMTS8, ADGRB3, ADGRE2, ADGRE5, ADGRG1, ADGRG2, ADH4, ADM, AFP, AGER, AGR2, AGR3, AGRN, AGRP, AGXT, AHCY, AHSP, AIF1, AIFM1, AKR1B1, AKR1C4, AKT1S1, AKT3, ALCAM, ALDH1A1, ALDH3A1, ALPP, AMBP, AMIGO2, AMN, AMY2A, AMY2B, ANG, ANGPT1, ANGPT2, ANGPTL1, ANGPTL2, ANGPTL3

Column: aging-16-205711-s002.pdf-210-ANGPTL4
Genes (60): ANGPTL7, ANKRD54, ANPEP, ANXA11, ANXA3, ANXA4, ANXA5, AOC1, AOC3, APBB1IP, APEX1, APLP1, APOH, APOM, APP, APRT, AREG, ARG1, ARHGAP1, ARHGAP25, ARSA, ARSB, ART3, ARTN, ASAH2, ASGR1, ATG4A, ATOX1, ATP5IF1, ATP6V1F, ATXN10, AXIN1, AXL, AZU1, B4GALT1, B4GAT1, BACH1, BAG3, BAIAP2, BAMBI, BANK1, BAX, BCAM, BCAN, BCL2L11, BCR, BGN, BID, BIN2, BIRC2, BLMH, BLVRB, BMP4, BMP6, BOC, BPIFB1, BRK1, BSG, BST1, BST2

Column: aging-16-205711-s002.pdf-211-BTC
Genes (60): BTN2A1, BTN3A2, C19orf12, C1QA, C1QTNF1, C2, C2CD2L, C4BPB, CA1, CA11, CA12, CA13, CA14, CA2, CA3, CA4, CA5A, CA6, CA9, CALB1, CALCA, CALCOCO1, CAMKK1, CANT1, CAPG, CARHSP1, CASP1, CASP10, CASP2, CASP3, CASP8, CBLIF, CBLN4, CC2D1A, CCDC80, CCL11, CCL13, CCL14, CCL15, CCL16, CCL17, CCL18, CCL19, CCL2, CCL20, CCL21, CCL22, CCL23, CCL24, CCL25, CCL26, CCL27, CCL28, CCL3, CCL4, CCL5, CCL7, CCL8, CCN1, CCN2

Column: aging-16-205711-s002.pdf-212-CCN3
Genes (60): CCN4, CCN5, CCS, CD109, CD14, CD160, CD163, CD164, CD177, CD1C, CD200, CD200R1, CD207, CD209, CD22, CD244, CD27, CD274, CD276, CD28, CD2AP, CD300C, CD300E, CD300LF, CD300LG, CD302, CD33, CD34, CD38, CD4, CD40, CD40LG, CD46, CD48, CD5, CD55, CD58, CD59, CD6, CD63, CD69, CD70, CD74, CD79B, CD83, CD84, CD8A, CD93, CD99, CD99L2, CDC27, CDC37, CDCP1, CDH1, CDH15, CDH17, CDH2, CDH3, CDH5, CDH6

Column: aging-16-205711-s002.pdf-213-CDHR1
Genes (59): CDHR2, CDHR5, CDKN1A, CDKN2D, CDNF, CDON, CDSN, CEACAM1, CEACAM21, CEACAM3, CEACAM5, CEACAM8, CEBPB, CELA3A, CEP20, CEP43, CEP85, CERT1, CES1, CES2, CES3, CETN2, CFC1, CGA, CGREF1, CHAC2, CHGB, CHI3L1, CHIT1, CHL1, CHMP1A, CHRDL1, CHRDL2, CIAPIN1, CKAP4, CLC, CLEC10A, CLEC11A, CLEC14A, CLEC1A, CLEC1B, CLEC4A, CLEC4C, CLEC4D, CLEC4G, CLEC5A, CLEC6A, CLEC7A, CLIP2, CLMP, CLPS, CLSPN, CLSTN2, CLTA, CLUL1, CNDP1, CNPY2, CNPY4, CNST

Column: aging-16-205711-s002.pdf-214-CNTN1
Genes (60): CNTN2, CNTN3, CNTN4, CNTN5, CNTNAP2, COL18A1, COL1A1, COL4A1, COL6A3, COL9A1, COLEC12, COMP, COMT, CORO1A, COX5B, CPA1, CPA2, CPB1, CPE, CPM, CPPED1, CPVL, CPXM1, CR2, CRACR2A, CRADD, CREG1, CRELD2, CRH, CRHBP, CRIM1, CRIP2, CRISP2, CRKL, CRLF1, CRNN, CRTAC1, CRTAM, CSF1, CSF2RA, CSF3, CST3, CST5, CST6, CST7, CTF1, CTRB1, CTRC, CTSB, CTSC, CTSD, CTSF, CTSH, CTSL, CTSO, CTSS, CTSV, CTSZ, CX3CL1, CXADR

Column: aging-16-205711-s002.pdf-215-CXCL1
Genes (58): CXCL10, CXCL11, CXCL12, CXCL13, CXCL14, CXCL16, CXCL17, CXCL3, CXCL5, CXCL6, CXCL8, CXCL9, DAB2, DAG1, DAPP1, DARS1, DBI, DBNL, DCBLD2, DCN, DCTN1, DCTN2, DCTPP1, DCXR, DDAH1, DDC, DDR1, DECR1, DFFA, DIABLO, DKK1, DKK3, DKK4, DKKL1, DLK1, DLL1, DNAJA2, DNAJB1, DNAJB8, DNER, DNMBP, DNPH1, DOK2, DPEP1, DPEP2, DPP10, DPP4, DPP6, DPP7, DPT, DPY30, DRAXIN, DRG2, DSC2, DSG2, DSG3, DSG4, RIGI

Column: aging-16-205711-s002.pdf-216-DTX3
Genes (59): DUSP3, EBAG9, ECE1, EDA2R, EDAR, EDIL3, EFEMP1, EFNA1, EFNA4, EGF, EGFL7, EGFR, EGLN1, EIF4B, EIF4G1, ELOA, ENAH, ENG, ENO1, ENO2, ENPP2, ENPP5, ENPP7, ENTPD2, ENTPD5, ENTPD6, EPCAM, EPHA1, EPHA2, EPHB4, EPHB6, EPO, EPS8L2, ERBB2, ERBB3, ERBB4, ERBIN, EREG, ERP44, ESAM, ESM1, EZR, F11R, F2R, F3, F7, F9, FABP1, FABP2, FABP4, FABP5, FABP6, FABP9, FADD, FAM3B, FAM3C, FAP, FAS, FASLG

Column: aging-16-205711-s002.pdf-217-FBP1
Genes (59): FCAR, FCER2, FCGR2A, FCGR2B, FCGR3B, FCN2, FCRL1, FCRL2, FCRL3, FCRL5, FCRL6, FCRLB, FEN1, FES, FETUB, FGF19, FGF2, FGF21, FGF23, FGF5, FGFBP1, FGFR2, FGR, FHIT, FIS1, FKBP1B, FKBP4, FKBP5, FLI1, FLRT2, FLT1, FLT3, FLT3LG, FLT4, FOLR1, FOLR2, FOLR3, FOXO1, FOXO3, FRZB, FST, FSTL3, FUCA1, FURIN, FUS, FUT8, FXN, FXYD5, FYB1, GAL, GALNT10, GALNT2, GALNT3, GALNT7, GAS6, GBP2, GBP4, GCG, GCNT1

Column: aging-16-205711-s002.pdf-218-GDF15
Genes (60): GDF2, GDNF, GFAP, GFER, GFRA1, GFRA2, GFRA3, GGH, GGT1, GGT5, GHRL, GKN1, GLB1, GLO1, GLOD4, GLRX, GLT8D2, GMPR, GNE, GNLY, GOLM2, GOPC, GP1BA, GP2, GP6, GPA33, GPC1, GPC5, GPNMB, GPR37, GRAP2, GRK5, GRN, GRPEL1, GSAP, GSTA1, GSTA3, GSTP1, GUCA2A, GUSB, GYS1, GZMA, GZMB, GZMH, HAGH, HAO1, HARS1, HAVCR1, HAVCR2, HBEGF, HBQ1, HCLS1, HDGF, HEBP1, HEXIM1, HGF, HGS, HLA-DRA, HLA-E, HMBS

Column: aging-16-205711-s002.pdf-219-HMOX1
Genes (59): HMOX2, HNMT, HNRNPK, HPGDS, HS3ST3B1, HS6ST1, HSD11B1, HSPA1A, HSPB1, HSPB6, HSPG2, HTRA2, HYAL1, HYOU1, ICA1, ICAM1, ICAM2, ICAM3, ICAM4, ICAM5, ICOSLG, IDI2, IDS, IDUA, IFNG, IFNGR1, IFNGR2, IFNL1, IFNLR1, IGF1R, IGF2R, IGFBP1, IGFBP2, IGFBP3, IGFBP4, IGFBP6, IGFBP7, IGFBPL1, IGSF3, IGSF8, IKBKG, IKZF2, IL10, IL10RA, IL10RB, IL11, IL12B, IL12RB1, IL13, IL13RA1, IL15, IL15RA, IL16, IL17C, IL17D, IL17F, IL17RA, IL17RB, IL18

Column: aging-16-205711-s002.pdf-220-IL18BP
Genes (60): IL18R1, IL18RAP, IL19, IL1A, IL1B, IL1R1, IL1R2, IL1RAP, IL1RN, IL20RA, IL22RA1, IL2RA, IL32, IL33, IL33R, IL34, IL36R, IL3RA, IL4R, IL5RA, IL6, IL6R, IL6ST, IL7, IL7R, ILKAP, IMPA1, ING1, INHBC, INPP1, IPCEF1, IQGAP2, IRAG2, IRAK1, ISLR2, ISM1, ITGA11, ITGA5, ITGA6, ITGAM, ITGAV, ITGB1, ITGB1BP2, ITGB2, ITGB5, ITGB6, ITGB7, ITIH3, ITM2A, JAM2, JCHAIN, KAZALD1, KDR, KEL, KIFBP, KIR2DL3, KIR3DL1, KIRREL2, KIT, KITLG

Column: aging-16-205711-s002.pdf-221-KLB
Genes (59): KLK1, KLK10, KLK11, KLK12, KLK13, KLK14, KLK4, KLK6, KLK8, KLRB1, KLRD1, KRT18, KRT19, KRT5, KYAT1, KYNU, L1CAM, LACTB2, LAG3, LAIR1, LAIR2, LAMA4, LAMP2, LAMP3, LAT, LAT2, LAYN, LBP, LBR, LCN2, LDLR, LEFTY2, LEP, LEPR, LGALS1, LGALS3, LGALS4, LGALS8, LGALS9, LGMN, LHB, LIFR, LILRA2, LILRA5, LILRB1, LILRB2, LILRB4, LILRB5, LPCAT2, LPL, LPO, LRIG1, LRP1, LRP11, LRPAP1, LRRC25, LRRN1, LSP1, LTA

Column: aging-16-205711-s002.pdf-222-LTA4H
Genes (59): LTBP2, LTBP3, LTBR, LXN, LY6D, LY75, LY9, LY96, LYAR, LYN, LYPD3, LYPD8, MAD1L1, MAGED1, MANF, MANSC1, MAP2K6, MAP3K5, MAP4K5, MAPK9, MARCO, MASP1, MATN2, MATN3, MAVS, MAX, MB, MCAM, MCFD2, MDGA1, MDK, MED18, MEGF10, MEGF9, MEP1B, MEPE, MERTK, MESD, MET, METAP1D, METAP2, MFAP5, MFGE8, MGLL, MGMT, MIA, MIF, MILR1, MITD1, MLN, MME, MMP1, MMP10, MMP12, MMP13, MMP3, MMP7, MMP8, MMP9

Column: aging-16-205711-s002.pdf-223-MNDA
Genes (60): MOG, MPHOSPH8, MPI, MPIG6B, MPO, MSLN, MSMB, MSR1, MSRA, MSTN, MUC13, MUC16, MYO9B, MYOC, MZB1, MZT1, NAAA, NADK, NBL1, NBN, NCAM1, NCAM2, NCAN, NCF2, NCK2, NCR1, NCS1, NECTIN2, NECTIN4, NEFL, NELL1, NELL2, NFASC, NFATC1, NFATC3, NFKBIE, NID1, NID2, NME3, NMNAT1, NOMO1, NOS1, NOS3, NOTCH1, NOTCH3, NPDC1, NPPB, NPPC, NPTX1, NPTXR, NPY, NRCAM, NRP1, NRP2, NRTN, NSFL1C, NT5C3A, NT5E, NTF3, NTF4

Column: aging-16-205711-s002.pdf-224-NTproBNP
Genes (60): NTRK2, NTRK3, NUB1, NUCB2, NUDC, NUDT2, NUDT5, OBP2B, ODAM, OGFR, OGN, OLR1, OMD, OMG, OPTC, OSCAR, OSM, OSMR, OXT, P4HB, PADI2, PADI4, PAEP, PAG1, PAK4, PAM, PAMR1, PAPPA, PARK7, PARP1, PBLD, PCDH1, PCDH17, PCOLCE, PCSK9, PDCD1, PDCD1LG2, PDCD5, PDCD6, PDGFA, PDGFB, PDGFC, PDGFRA, PDGFRB, PDLIM7, PEAR1, PEBP1, PECAM1, PFKFB2, PGF, PGLYRP1, PI3, PIGR, PIK3AP1, PIK3IP1, PILRA, PILRB, PKLR, PLA2G10, PLA2G15

Column: aging-16-205711-s002.pdf-225-PLA2G1B
Genes (60): PLA2G2A, PLA2G4A, PLA2G7, PLAT, PLAU, PLAUR, PLIN1, PLIN3, PLPBP, PLTP, PLXDC1, PLXNA4, PLXNB2, PLXNB3, PM20D1, PMVK, PNLIPRP2, PNPT1, PODXL, PODXL2, POLR2F, PON2, PON3, PPCDC, PPIB, PPME1, PPP1R12A, PPP1R2, PPP1R9B, PPP3R1, PPY, PRCP, PRDX1, PRDX3, PRDX5, PRDX6, PRELP, PRKAB1, PRKAR1A, PRKRA, PRL, PROC, PROK1, PRSS2, PRSS27, PRSS8, PRTFDC1, PRTG, PRTN3, PSG1, PSIP1, PSME1, PSME2, PSMG3, PSPN, PSRC1, PTGDS, PTH1R, PTN, PTPN1

Column: aging-16-205711-s002.pdf-226-PTPN6
Genes (60): PTPRF, PTPRM, PTPRN2, PTPRS, PTS, PTX3, PVALB, PVR, PXN, QDPR, QPCT, RAB6A, RABEPK, RABGAP1L, RAD23B, RARRES1, RARRES2, RASSF2, RBKS, RBP2, RBP5, RCOR1, REG1A, REG1B, REG3A, REG4, RELT, REN, RET, RETN, RGMA, RGMB, RGS8, RHOC, RILP, RNASE3, RNASET2, ROBO1, ROBO2, ROR1, RP2, RRM2, RRM2B, RSPO1, RSPO3, RTBDN, RTN4R, RWDD1, S100A11, S100A12, S100A16, S100A4, S100P, SAMD9L, SCAMP3, SCARA5, SCARB1, SCARB2, SCARF1, SCARF2

Column: aging-16-205711-s002.pdf-227-SCG2
Genes (60): SCG3, SCGB1A1, SCGB3A2, SCGN, SCLY, SCP2, SCRN1, SDC1, SDC4, SELE, SELP, SELPLG, SEMA3F, SEMA4C, SEMA4D, SEMA7A, SEPTIN9, SERPINA11, SERPINA12, SERPINA9, SERPINB1, SERPINB6, SERPINB8, SERPINB9, SERPINE1, SESTD1, SETMAR, SEZ6L, SEZ6L2, SF3B4, SFRP1, SFTPA1, SFTPA2, SFTPD, SH2B3, SH2D1A, SHMT1, SIAE, SIGLEC1, SIGLEC10, SIGLEC5, SIGLEC6, SIGLEC7, SIGLEC9, SIRPA, SIRPB1, SIRT2, SIT1, SKAP1, SKAP2, SLAMF1, SLAMF6, SLAMF7, SLAMF8, SLC16A1, SLC27A4, SLC39A14, SLC39A5, SLIT2, SLITRK2

Column: aging-16-205711-s002.pdf-228-SLITRK6
Genes (60): SMAD1, SMAD5, SMOC1, SMOC2, SMPD1, SMPDL3A, SNAP23, SNAP29, SNCG, SNX9, SOD1, SOD2, SORCS2, SORD, SORT1, SOST, SPARC, SPARCL1, SPINK1, SPINK4, SPINK5, SPINK6, SPINT1, SPINT2, SPOCK1, SPON1, SPON2, SPP1, SPRY2, SRC, SRP14, SRPK2, SSC4D, SSC5D, ST3GAL1, ST6GAL1, STAMBP, STAT5B, STC1, STC2, STIP1, STK11, STK24, STK4, STX16, STX4, STX6, STX8, SUGT1, SULT1A1, SULT2A1, SUMF2, SUSD1, SUSD2, TACC3, TACSTD2, TAFA5, TARBP2, TBC1D17, TBC1D23

Column: aging-16-205711-s002.pdf-229-TBC1D5
Genes (60): CRIPTO, TBCB, TBCC, TBL1X, TCL1A, TCN2, TDRKH, TEK, TFF1, TFF2, TFF3, TFPI, TFPI2, TFRC, TGFA, TGFB1, TGFBI, TGFBR2, TGFBR3, TGM2, THBD, THBS2, THBS4, THOP1, THPO, THY1, TIA1, TIE1, TIGAR, TIMD4, TIMP1, TIMP3, TIMP4, TINAGL1, TJAP1, TLR3, TMPRSS15, TMPRSS5, TMSB10, TNC, TNF, TNFAIP8, TNFRSF10A, TNFRSF10B, TNFRSF10C, TNFRSF11A, TNFRSF11B, TNFRSF12A, TNFRSF13B, TNFRSF13C, TNFRSF14, TNFRSF19, TNFRSF1A, TNFRSF1B, TNFRSF21, TNFRSF4, TNFRSF6B, TNFRSF8, TNFRSF9, TNFSF10

Column: aging-16-205711-s002.pdf-230-TNFSF11
Genes (60): TNFSF12, TNFSF13, TNFSF13B, TNFSF14, TNR, TNXB, TP53, TP53INP1, TPMT, TPP1, TPPP3, TPSAB1, TRAF2, TREM2, TREML2, TRIAP1, TRIM21, TRIM5, TSHB, TSPAN1, TST, TXLNA, TXNDC15, TXNDC5, TXNRD1, TYMP, TYRO3, UBAC1, ULBP2, UMOD, USO1, USP8, UXS1, VAMP5, VASH1, VASN, VAT1, VCAM1, VCAN, VEGFA, VEGFC, VEGFD, VMO1, VNN2, VPS37A, VPS53, VSIG4, VSIR, VSTM1, VSTM2L, VTA1, VTCN1, VWA1, VWC2, VWF, WARS1, WAS, WASF1, WASF3, WFDC12

Column: aging-16-205711-s002.pdf-231-WFDC2
Genes (13): WFIKKN1, WFIKKN2, WIF1, WNT9A, WWP2, XCL1, XG, XPNPEP2, XRCC4, YES1, YTHDF3, ZBTB16, ZBTB17

Column: aging-16-205711-s002.pdf-232-Protein
Genes (58): AARSD1, ABHD14B, ABL1, ACAA1, ACAN, ACE2, ACOX1, ACP5, ACP6, ACTA2, ACVRL1, ACY1, ADA, ADA2, ADAM15, ADAM22, ADAM23, ADAM8, ADAMTS13, ADAMTS15, ADAMTS16, ADAMTS8, ADGRB3, ADGRE2, ADGRE5, ADGRG1, ADGRG2, ADH4, ADM, AFP, AGER, AGR2, AGR3, AGRN, AGRP, AGXT, AHCY, AHSP, AIF1, AIFM1, AKR1B1, AKR1C4, AKT1S1, AKT3, ALCAM, ALDH1A1, ALDH3A1, ALPP, AMBP, AMIGO2, AMN, AMY2A, AMY2B, ANG, ANGPT1, ANGPT2, ANGPTL1, ANGPTL2

Column: aging-16-205711-s002.pdf-233-ANGPTL3
Genes (59): ANGPTL4, ANGPTL7, ANKRD54, ANPEP, ANXA11, ANXA3, ANXA4, ANXA5, AOC1, AOC3, APBB1IP, APEX1, APLP1, APOH, APOM, APP, APRT, AREG, ARG1, ARHGAP1, ARHGAP25, ARSA, ARSB, ART3, ARTN, ASAH2, ASGR1, ATG4A, ATOX1, ATP5IF1, ATP6V1F, ATXN10, AXIN1, AXL, AZU1, B4GALT1, B4GAT1, BACH1, BAG3, BAIAP2, BAMBI, BANK1, BAX, BCAM, BCAN, BCL2L11, BCR, BGN, BID, BIN2, BIRC2, BLMH, BLVRB, BMP4, BMP6, BOC, BPIFB1, BRK1, BSG

Column: aging-16-205711-s002.pdf-234-BST1; aging-16-205711-s002.pdf-284-BST1
Genes (59): BST2, BTC, BTN2A1, BTN3A2, C19orf12, C1QA, C1QTNF1, C2, C2CD2L, C4BPB, CA1, CA11, CA12, CA13, CA14, CA2, CA3, CA4, CA5A, CA6, CA9, CALB1, CALCA, CALCOCO1, CAMKK1, CANT1, CAPG, CARHSP1, CASP1, CASP10, CASP2, CASP3, CASP8, CBLIF, CBLN4, CC2D1A, CCDC80, CCL11, CCL13, CCL14, CCL15, CCL16, CCL17, CCL18, CCL19, CCL2, CCL20, CCL21, CCL22, CCL23, CCL24, CCL25, CCL26, CCL27, CCL28, CCL3, CCL4, CCL5, CCL7

Column: aging-16-205711-s002.pdf-235-CCL8; aging-16-205711-s002.pdf-285-CCL8
Genes (59): CCN1, CCN2, CCN3, CCN4, CCN5, CCS, CD109, CD14, CD160, CD163, CD164, CD177, CD1C, CD200, CD200R1, CD207, CD209, CD22, CD244, CD27, CD274, CD276, CD28, CD2AP, CD300C, CD300E, CD300LF, CD300LG, CD302, CD33, CD34, CD38, CD4, CD40, CD40LG, CD46, CD48, CD5, CD55, CD58, CD59, CD6, CD63, CD69, CD70, CD74, CD79B, CD83, CD84, CD8A, CD93, CD99, CD99L2, CDC27, CDC37, CDCP1, CDH1, CDH15, CDH17

Column: aging-16-205711-s002.pdf-236-CDH2; aging-16-205711-s002.pdf-286-CDH2
Genes (58): CDH3, CDH5, CDH6, CDHR1, CDHR2, CDHR5, CDKN1A, CDKN2D, CDNF, CDON, CDSN, CEACAM1, CEACAM21, CEACAM3, CEACAM5, CEACAM8, CEBPB, CELA3A, CEP20, CEP43, CEP85, CERT1, CES1, CES2, CES3, CETN2, CFC1, CGA, CGREF1, CHAC2, CHGB, CHI3L1, CHIT1, CHL1, CHMP1A, CHRDL1, CHRDL2, CIAPIN1, CKAP4, CLC, CLEC10A, CLEC11A, CLEC14A, CLEC1A, CLEC1B, CLEC4A, CLEC4C, CLEC4D, CLEC4G, CLEC5A, CLEC6A, CLEC7A, CLIP2, CLMP, CLPS, CLSPN, CLSTN2, CLTA

Column: aging-16-205711-s002.pdf-237-CLUL1; aging-16-205711-s002.pdf-287-CLUL1
Genes (59): CNDP1, CNPY2, CNPY4, CNST, CNTN1, CNTN2, CNTN3, CNTN4, CNTN5, CNTNAP2, COL18A1, COL1A1, COL4A1, COL6A3, COL9A1, COLEC12, COMP, COMT, CORO1A, COX5B, CPA1, CPA2, CPB1, CPE, CPM, CPPED1, CPVL, CPXM1, CR2, CRACR2A, CRADD, CREG1, CRELD2, CRH, CRHBP, CRIM1, CRIP2, CRISP2, CRKL, CRLF1, CRNN, CRTAC1, CRTAM, CSF1, CSF2RA, CSF3, CST3, CST5, CST6, CST7, CTF1, CTRB1, CTRC, CTSB, CTSC, CTSD, CTSF, CTSH, CTSL

Column: aging-16-205711-s002.pdf-238-CTSO; aging-16-205711-s002.pdf-288-CTSO
Genes (57): CTSS, CTSV, CTSZ, CX3CL1, CXADR, CXCL1, CXCL10, CXCL11, CXCL12, CXCL13, CXCL14, CXCL16, CXCL17, CXCL3, CXCL5, CXCL6, CXCL8, CXCL9, DAB2, DAG1, DAPP1, DARS1, DBI, DBNL, DCBLD2, DCN, DCTN1, DCTN2, DCTPP1, DCXR, DDAH1, DDC, DDR1, DECR1, DFFA, DIABLO, DKK1, DKK3, DKK4, DKKL1, DLK1, DLL1, DNAJA2, DNAJB1, DNAJB8, DNER, DNMBP, DNPH1, DOK2, DPEP1, DPEP2, DPP10, DPP4, DPP6, DPP7, DPT, RIGI

Column: aging-16-205711-s002.pdf-239-DPY30; aging-16-205711-s002.pdf-289-DPY30
Genes (58): DRAXIN, DRG2, DSC2, DSG2, DSG3, DSG4, DTX3, DUSP3, EBAG9, ECE1, EDA2R, EDAR, EDIL3, EFEMP1, EFNA1, EFNA4, EGF, EGFL7, EGFR, EGLN1, EIF4B, EIF4G1, ELOA, ENAH, ENG, ENO1, ENO2, ENPP2, ENPP5, ENPP7, ENTPD2, ENTPD5, ENTPD6, EPCAM, EPHA1, EPHA2, EPHB4, EPHB6, EPO, EPS8L2, ERBB2, ERBB3, ERBB4, ERBIN, EREG, ERP44, ESAM, ESM1, EZR, F11R, F2R, F3, F7, F9, FABP1, FABP2, FABP4, FABP5

Column: aging-16-205711-s002.pdf-240-FABP6; aging-16-205711-s002.pdf-290-FABP6
Genes (58): FABP9, FADD, FAM3B, FAM3C, FAP, FAS, FASLG, FBP1, FCAR, FCER2, FCGR2A, FCGR2B, FCGR3B, FCN2, FCRL1, FCRL2, FCRL3, FCRL5, FCRL6, FCRLB, FEN1, FES, FETUB, FGF19, FGF2, FGF21, FGF23, FGF5, FGFBP1, FGFR2, FGR, FHIT, FIS1, FKBP1B, FKBP4, FKBP5, FLI1, FLRT2, FLT1, FLT3, FLT3LG, FLT4, FOLR1, FOLR2, FOLR3, FOXO1, FOXO3, FRZB, FST, FSTL3, FUCA1, FURIN, FUS, FUT8, FXN, FXYD5, FYB1, GAL

Column: aging-16-205711-s002.pdf-241-GALNT10
Genes (59): GALNT2, GALNT3, GALNT7, GAS6, GBP2, GBP4, GCG, GCNT1, GDF15, GDF2, GDNF, GFAP, GFER, GFRA1, GFRA2, GFRA3, GGH, GGT1, GGT5, GHRL, GKN1, GLB1, GLO1, GLOD4, GLRX, GLT8D2, GMPR, GNE, GNLY, GOLM2, GOPC, GP1BA, GP2, GP6, GPA33, GPC1, GPC5, GPNMB, GPR37, GRAP2, GRK5, GRN, GRPEL1, GSAP, GSTA1, GSTA3, GSTP1, GUCA2A, GUSB, GYS1, GZMA, GZMB, GZMH, HAGH, HAO1, HARS1, HAVCR1, HAVCR2, HBEGF

Column: aging-16-205711-s002.pdf-242-HBQ1
Genes (58): HCLS1, HDGF, HEBP1, HEXIM1, HGF, HGS, HLA-DRA, HLA-E, HMBS, HMOX1, HMOX2, HNMT, HNRNPK, HPCAL1, HPGDS, HS3ST3B1, HS6ST1, HSD11B1, HSPA1A, HSPB1, HSPB6, HSPG2, HTRA2, HYAL1, HYOU1, ICA1, ICAM1, ICAM2, ICAM3, ICAM4, ICAM5, ICOSLG, IDI2, IDS, IDUA, IFNG, IFNGR1, IFNGR2, IFNL1, IFNLR1, IGF1R, IGF2R, IGFBP1, IGFBP2, IGFBP3, IGFBP4, IGFBP6, IGFBP7, IGFBPL1, IGSF3, IGSF8, IKBKG, IKZF2, IL10, IL10RA, IL10RB, IL11, IL12B

Column: aging-16-205711-s002.pdf-243-IL12RB1
Genes (59): IL13, IL13RA1, IL15, IL15RA, IL16, IL17C, IL17D, IL17F, IL17RA, IL17RB, IL18, IL18BP, IL18R1, IL18RAP, IL19, IL1A, IL1B, IL1R1, IL1R2, IL1RAP, IL1RN, IL20RA, IL22RA1, IL2RA, IL32, IL33, IL33R, IL34, IL36R, IL3RA, IL4R, IL5RA, IL6, IL6R, IL6ST, IL7, IL7R, ILKAP, IMPA1, ING1, INHBC, INPP1, IPCEF1, IQGAP2, IRAG2, IRAK1, IRAK4, ISLR2, ISM1, ITGA11, ITGA5, ITGA6, ITGAM, ITGAV, ITGB1, ITGB1BP2, ITGB2, ITGB5, ITGB6

Column: aging-16-205711-s002.pdf-244-ITGB7
Genes (58): ITIH3, ITM2A, JAM2, JCHAIN, KAZALD1, KDR, KEL, KIFBP, KIR2DL3, KIR3DL1, KIRREL2, KIT, KITLG, KLB, KLK1, KLK10, KLK11, KLK12, KLK13, KLK14, KLK4, KLK6, KLK8, KLRB1, KLRD1, KRT18, KRT19, KRT5, KYAT1, KYNU, L1CAM, LACTB2, LAG3, LAIR1, LAIR2, LAMA4, LAMP2, LAMP3, LAT, LAT2, LAYN, LBP, LBR, LCN2, LDLR, LEFTY2, LEP, LEPR, LGALS1, LGALS3, LGALS4, LGALS8, LGALS9, LGMN, LHB, LIFR, LILRA2, LILRA5

Column: aging-16-205711-s002.pdf-245-LILRB1
Genes (59): LILRB2, LILRB4, LILRB5, LPCAT2, LPL, LPO, LRIG1, LRP1, LRP11, LRPAP1, LRRC25, LRRN1, LSP1, LTA, LTA4H, LTBP2, LTBP3, LTBR, LXN, LY6D, LY75, LY9, LY96, LYAR, LYN, LYPD3, LYPD8, MAD1L1, MAGED1, MANF, MANSC1, MAP2K6, MAP3K5, MAP4K5, MAPK9, MARCO, MASP1, MATN2, MATN3, MAVS, MAX, MB, MCAM, MCFD2, MDGA1, MDK, MED18, MEGF10, MEGF9, MEP1B, MEPE, MERTK, MESD, MET, METAP1D, METAP2, MFAP5, MFGE8, MGLL

Column: aging-16-205711-s002.pdf-246-MGMT
Genes (58): MIA, MIF, MILR1, MITD1, MLN, MME, MMP1, MMP10, MMP12, MMP13, MMP3, MMP7, MMP8, MMP9, MNDA, MOG, MPHOSPH8, MPI, MPIG6B, MPO, MSLN, MSMB, MSR1, MSRA, MSTN, MUC13, MUC16, MVK, MYO9B, MYOC, MZB1, MZT1, NAAA, NADK, NBL1, NBN, NCAM1, NCAM2, NCAN, NCF2, NCK2, NCLN, NCR1, NCS1, NECTIN2, NECTIN4, NEFL, NELL1, NELL2, NFASC, NFATC1, NFATC3, NFKBIE, NID1, NID2, NINJ1, NME3, NMNAT1

Column: aging-16-205711-s002.pdf-247-NOMO1
Genes (58): NOS1, NOS3, NOTCH1, NOTCH3, NPDC1, NPPB, NPPC, NPTX1, NPTXR, NPY, NRCAM, NRP1, NRP2, NRTN, NSFL1C, NT5C3A, NT5E, NTF3, NTF4, NTRK2, NTRK3, NUB1, NUCB2, NUDC, NUDT2, NUDT5, OBP2B, ODAM, OGFR, OGN, OLR1, OMD, OMG, OPTC, OSCAR, OSM, OSMR, OXT, P4HB, PADI2, PADI4, PAEP, PAG1, PAK4, PAM, PAMR1, PAPPA, PARK7, PARP1, PBLD, PCDH1, PCDH17, PCOLCE, PCSK9, PDCD1, PDCD1LG2, PDCD5, PDCD6

Column: aging-16-205711-s002.pdf-248-PDGFA
Genes (59): PDGFB, PDGFC, PDGFRA, PDGFRB, PDLIM7, PEAR1, PEBP1, PECAM1, PFKFB2, PGF, PGLYRP1, PI3, PIGR, PIK3AP1, PIK3IP1, PILRA, PILRB, PKLR, PLA2G10, PLA2G15, PLA2G1B, PLA2G2A, PLA2G4A, PLA2G7, PLAT, PLAU, PLAUR, PLIN1, PLIN3, PLPBP, PLTP, PLXDC1, PLXNA4, PLXNB2, PLXNB3, PM20D1, PMVK, PNLIPRP2, PNPT1, PODXL, PODXL2, POLR2F, PON2, PON3, PPCDC, PPIB, PPME1, PPP1R12A, PPP1R2, PPP1R9B, PPP3R1, PPY, PRCP, PRDX1, PRDX3, PRDX5, PRDX6, PRELP, PRKAB1

Column: aging-16-205711-s002.pdf-249-PRKAR1A
Genes (59): PRKRA, PRL, PROC, PROK1, PRSS2, PRSS27, PRSS8, PRTFDC1, PRTG, PRTN3, PSG1, PSIP1, PSME1, PSME2, PSMG3, PSPN, PSRC1, PTGDS, PTH1R, PTN, PTPN1, PTPN6, PTPRF, PTPRM, PTPRN2, PTPRS, PTS, PTX3, PVALB, PVR, PXN, QDPR, QPCT, RAB6A, RABEPK, RABGAP1L, RAD23B, RARRES1, RARRES2, RASSF2, RBKS, RBP2, RBP5, RCOR1, REG1A, REG1B, REG3A, REG4, RELT, REN, RET, RETN, RGMA, RGMB, RGS8, RHOC, RILP, RNASE3, RNASET2

Column: aging-16-205711-s002.pdf-250-ROBO1
Genes (59): ROBO2, ROR1, RP2, RRM2, RRM2B, RSPO1, RSPO3, RTBDN, RTN4R, RWDD1, S100A11, S100A12, S100A16, S100A4, S100P, SAMD9L, SCAMP3, SCARA5, SCARB1, SCARB2, SCARF1, SCARF2, SCG2, SCG3, SCGB1A1, SCGB3A2, SCGN, SCLY, SCP2, SCRN1, SDC1, SDC4, SELE, SELP, SELPLG, SEMA3F, SEMA4C, SEMA4D, SEMA7A, SEPTIN9, SERPINA11, SERPINA12, SERPINA9, SERPINB1, SERPINB6, SERPINB8, SERPINB9, SERPINE1, SESTD1, SETMAR, SEZ6L, SEZ6L2, SF3B4, SFRP1, SFTPA1, SFTPA2, SFTPD, SH2B3, SH2D1A

Column: aging-16-205711-s002.pdf-251-SHMT1
Genes (59): SIAE, SIGLEC1, SIGLEC10, SIGLEC5, SIGLEC6, SIGLEC7, SIGLEC9, SIRPA, SIRPB1, SIRT2, SIT1, SKAP1, SKAP2, SLAMF1, SLAMF6, SLAMF7, SLAMF8, SLC16A1, SLC27A4, SLC39A14, SLC39A5, SLIT2, SLITRK2, SLITRK6, SMAD1, SMAD5, SMOC1, SMOC2, SMPD1, SMPDL3A, SNAP23, SNAP29, SNCG, SNX9, SOD1, SOD2, SORCS2, SORD, SORT1, SOST, SPARC, SPARCL1, SPINK1, SPINK4, SPINK5, SPINK6, SPINT1, SPINT2, SPOCK1, SPON1, SPON2, SPP1, SPRY2, SRC, SRP14, SRPK2, SSC4D, SSC5D, ST3GAL1

Column: aging-16-205711-s002.pdf-252-ST6GAL1
Genes (59): CRIPTO, STAMBP, STAT5B, STC1, STC2, STIP1, STK11, STK24, STK4, STX16, STX4, STX6, STX8, SUGT1, SULT1A1, SULT2A1, SUMF2, SUSD1, SUSD2, TACC3, TACSTD2, TAFA5, TARBP2, TBC1D17, TBC1D23, TBC1D5, TBCB, TBCC, TBL1X, TCL1A, TCN2, TDRKH, TEK, TFF1, TFF2, TFF3, TFPI, TFPI2, TFRC, TGFA, TGFB1, TGFBI, TGFBR2, TGFBR3, TGM2, THBD, THBS2, THBS4, THOP1, THPO, THY1, TIA1, TIE1, TIGAR, TIMD4, TIMP1, TIMP3, TIMP4, TINAGL1

Column: aging-16-205711-s002.pdf-253-TJAP1
Genes (59): TLR3, TMPRSS15, TMPRSS5, TMSB10, TNC, TNF, TNFAIP8, TNFRSF10A, TNFRSF10B, TNFRSF10C, TNFRSF11A, TNFRSF11B, TNFRSF12A, TNFRSF13B, TNFRSF13C, TNFRSF14, TNFRSF19, TNFRSF1A, TNFRSF1B, TNFRSF21, TNFRSF4, TNFRSF6B, TNFRSF8, TNFRSF9, TNFSF10, TNFSF11, TNFSF12, TNFSF13, TNFSF13B, TNFSF14, TNR, TNXB, TP53, TP53INP1, TPMT, TPP1, TPPP3, TPSAB1, TRAF2, TREM2, TREML2, TRIAP1, TRIM21, TRIM5, TSHB, TSPAN1, TST, TXLNA, TXNDC15, TXNDC5, TXNRD1, TYMP, TYRO3, UBAC1, ULBP2, UMOD, USO1, USP8, UXS1

Column: aging-16-205711-s002.pdf-254-VAMP5
Genes (40): VASH1, VASN, VAT1, VCAM1, VCAN, VEGFA, VEGFC, VEGFD, VMO1, VNN2, VPS37A, VPS53, VSIG4, VSIR, VSTM1, VSTM2L, VTA1, VTCN1, VWA1, VWC2, VWF, WARS1, WAS, WASF1, WASF3, WFDC12, WFDC2, WFIKKN1, WFIKKN2, WIF1, WNT9A, WWP2, XCL1, XG, XPNPEP2, XRCC4, YES1, YTHDF3, ZBTB16, ZBTB17

Column: aging-16-205711-s002.pdf-255-FGF19
Genes (5): FGFR2, FLT4, FOLR1, GKN1, GOLM2

Column: aging-16-205711-s002.pdf-256-Protein
Genes (52): AARSD1, ABHD14B, ABL1, ACAA1, ACAN, ACE2, ACOX1, ACP5, ACP6, ACVRL1, ACY1, ADA, ADA2, ADAM15, ADAM22, ADAM23, ADAM8, ADAMTS13, ADAMTS15, ADAMTS16, ADAMTS8, ADGRB3, ADGRE2, ADGRE5, ADGRG1, ADGRG2, ADH4, ADM, AFP, AGER, AGR2, AGR3, AGRN, AGRP, AGXT, AHCY, AHSP, AIF1, AIFM1, AKR1B1, AKR1C4, AKT1S1, AKT3, ALCAM, ALDH1A1, ALDH3A1, ALPP, AMBP, AMIGO2, AMN, AMY2A, AMY2B

Column: aging-16-205711-s002.pdf-257-ANG
Genes (53): ANGPT1, ANGPT2, ANGPTL1, ANGPTL2, ANGPTL3, ANGPTL4, ANGPTL7, ANKRD54, ANPEP, ANXA11, ANXA3, ANXA4, ANXA5, AOC1, AOC3, APBB1IP, APEX1, APLP1, APOH, APOM, APP, APRT, AREG, ARG1, ARHGAP1, ARHGAP25, ARSA, ARSB, ART3, ARTN, ASAH2, ASGR1, ATF2, ATG4A, ATOX1, ATP5IF1, ATP6V1F, ATXN10, AXIN1, AXL, AZU1, B4GALT1, B4GAT1, BACH1, BAG3, BAIAP2, BAMBI, BANK1, BAX, BCAM, BCAN, BCL2L11, BCR

Column: aging-16-205711-s002.pdf-258-BGN
Genes (53): BID, BIN2, BIRC2, BLMH, BLVRB, BMP4, BMP6, BOC, BPIFB1, BRK1, BSG, BST1, BST2, BTC, BTN2A1, BTN3A2, C19orf12, C1QA, C1QTNF1, C2, C2CD2L, C4BPB, CA1, CA11, CA12, CA13, CA14, CA2, CA3, CA4, CA5A, CA6, CA9, CALB1, CALCA, CALCOCO1, CAMKK1, CANT1, CAPG, CARHSP1, CASP1, CASP10, CASP2, CASP3, CASP8, CBLIF, CBLN4, CC2D1A, CCDC80, CCL11, CCL13, CCL14, CCL15

Column: aging-16-205711-s002.pdf-259-CCL16
Genes (53): CCL17, CCL18, CCL19, CCL2, CCL20, CCL21, CCL22, CCL23, CCL24, CCL25, CCL26, CCL27, CCL28, CCL3, CCL4, CCL5, CCL7, CCL8, CCN1, CCN2, CCN3, CCN4, CCN5, CCS, CD109, CD14, CD160, CD163, CD164, CD177, CD1C, CD200, CD200R1, CD207, CD209, CD22, CD244, CD27, CD274, CD276, CD28, CD2AP, CD300C, CD300E, CD300LF, CD300LG, CD302, CD33, CD34, CD38, CD4, CD40, CD40LG

Column: aging-16-205711-s002.pdf-260-CD46
Genes (53): CD48, CD5, CD55, CD58, CD59, CD6, CD63, CD69, CD70, CD74, CD79B, CD83, CD84, CD8A, CD93, CD99, CD99L2, CDC27, CDC37, CDCP1, CDH1, CDH15, CDH17, CDH2, CDH3, CDH5, CDH6, CDHR1, CDHR2, CDHR5, CDKN1A, CDKN2D, CDNF, CDON, CDSN, CEACAM1, CEACAM21, CEACAM3, CEACAM5, CEACAM8, CEBPB, CELA3A, CEP20, CEP43, CEP85, CERT1, CES1, CES2, CES3, CETN2, CFC1, CGA, CGREF1

Column: aging-16-205711-s002.pdf-261-CHAC2
Genes (52): CHGB, CHI3L1, CHIT1, CHL1, CHMP1A, CHRDL1, CHRDL2, CIAPIN1, CKAP4, CLC, CLEC10A, CLEC11A, CLEC14A, CLEC1A, CLEC1B, CLEC4A, CLEC4C, CLEC4D, CLEC4G, CLEC5A, CLEC6A, CLEC7A, CLIP2, CLMP, CLPS, CLSPN, CLSTN2, CLTA, CLUL1, CNDP1, CNPY2, CNPY4, CNST, CNTN1, CNTN2, CNTN3, CNTN4, CNTN5, CNTNAP2, COL18A1, COL1A1, COL4A1, COL6A3, COL9A1, COLEC12, COMP, COMT, CORO1A, COX5B, CPA1, CPA2, CPB1

Column: aging-16-205711-s002.pdf-262-CPE
Genes (53): CPM, CPPED1, CPVL, CPXM1, CR2, CRACR2A, CRADD, CREG1, CRELD2, CRH, CRHBP, CRIM1, CRIP2, CRISP2, CRKL, CRLF1, CRNN, CRTAC1, CRTAM, CSF1, CSF2RA, CSF3, CST3, CST5, CST6, CST7, CTF1, CTRB1, CTRC, CTSB, CTSC, CTSD, CTSF, CTSH, CTSL, CTSO, CTSS, CTSV, CTSZ, CX3CL1, CXADR, CXCL1, CXCL10, CXCL11, CXCL12, CXCL13, CXCL14, CXCL16, CXCL17, CXCL3, CXCL5, CXCL6, CXCL8

Column: aging-16-205711-s002.pdf-263-CXCL9
Genes (50): DAB2, DAG1, DAPP1, DARS1, DBI, DBNL, DCBLD2, DCN, DCTN1, DCTN2, DCTPP1, DCXR, DDAH1, DDC, DDR1, DECR1, DFFA, DIABLO, DKK1, DKK3, DKK4, DKKL1, DLK1, DLL1, DNAJA2, DNAJB1, DNAJB8, DNER, DNMBP, DNPH1, DOK2, DPEP1, DPEP2, DPP10, DPP4, DPP6, DPP7, DPT, DPY30, DRAXIN, DRG2, DSC2, DSG2, DSG3, DSG4, DTX3, DUSP3, EBAG9, ECE1, RIGI

Column: aging-16-205711-s002.pdf-264-EDA2R
Genes (53): EDAR, EDIL3, EFEMP1, EFNA1, EFNA4, EGF, EGFL7, EGFR, EGLN1, EIF4B, EIF4G1, ELOA, ENAH, ENG, ENO1, ENO2, ENPP2, ENPP5, ENPP7, ENTPD2, ENTPD5, ENTPD6, EPCAM, EPHA1, EPHA2, EPHB4, EPHB6, EPO, EPS8L2, ERBB2, ERBB3, ERBB4, ERBIN, EREG, ERP44, ESAM, ESM1, EZR, F11R, F2R, F3, F7, F9, FABP1, FABP2, FABP4, FABP5, FABP6, FABP9, FADD, FAM3B, FAM3C, FAP
